Paper: PMC9719511
Gene lists read by software from the paper's tables and supplementary files (Rummagene). Names were converted to human gene symbols, whatever the organism studied; row order is not kept.

Column: 41598_2022_Article_25237.pdf-4-Class; 41598_2022_Article_25237.nxml--Class
Caption: a voxel layer. After the study area was divided into 500 cells in 100 \documentclass[1**2**]  Volume ratio of soil according to USCSCHCLETGCGMGPGWHRMLMRRSSCSMSPSRSWWRXR
Genes (11): NR3C2, ERMAP, PPP1R3A, THPO, DCXR, MASTL, TFF2, HR, GC, SLC4A1, C4B
